Paper: PMC8324879
Gene lists read by software from the paper's tables and supplementary files (Rummagene). Names were converted to human gene symbols, whatever the organism studied; row order is not kept.

Column: 41467_2021_24910_MOESM3_ESM.xlsx-Recurrent_cscRNA-5T_Gene_Name
Caption: The pipeline was first applied on **2**  Dataset 2
Genes (160): ACTR3B ANKRD18B ANKRD36C ANKS1B APBB2 ARL17A BAZ1B C19orf25 CANX CCDC152 CCZ1 CCZ1B CD46 CDON CNTNAP3 CNTNAP3B COL14A1 COL1A2 COL3A1 COL4A1 COL4A2 CSNK1E CTNNA1 CTSL CYP2C19 CYP2C8 DEK DHX29 DYNC1H1 EDARADD EFCAB13 FADS1 FAM185A FAM222B FEZ2 FN1 FSTL1 GNAI3 GOSR1 H1-5 H2AC11 H2AC16 H2BC17 H3C1 HERC2 HFE HIC2 HIKESHI HLA-A HLA-B HLA-C HMGA2 HOOK2 HS3ST3A1 HSPA1B HSPA8 IGF2BP3 IL6R ITGB1 JSRP1 KANSL1 KCTD7 KNTC1 KRT10 KRT13 KRT17 KRT5 KRT6A LAMB1 MALL MIPEP MTA3 MZT2A NCOR1 NDE1 NKTR NPEPPS NUP210 ODAD2 PAK1IP1 PCCA PCSK7 PCYOX1 PDPR PGK1 PGM5 PLOD2 POMZP3 PPIE PPP1R12C PSPH RACK1 RANBP2 RBMS2 RGPD2 RGPD8 RMND5A RNF216 RPL17 RPL21 RPL41 RPS25 RPS8 RPS9 RUVBL1 SCAPER SDCCAG8 SENP5 SERPINE1 SLC25A43 SLC71A2 SLF2 SLFN5 SMAP1 SMG1 SMURF2 SNX22 SPTBN1 STAT5A STEAP1 TAGLN2 TBC1D28 TBC1D3 TIMM23 TLE4 TLK2 TMSB10 TRIP12 TSPAN5 TTL TVP23B TYW1 TYW1B UBE3B UBQLN1 USP47 VIM VPS26C VPS35 WBP1 WIPI2 YEATS2 YWHAE ZC3H11B ZDHHC14 ZDHHC20 ZKSCAN3 ZMYM2 ZNF208 ZNF33B ZNF354A ZNF41 ZNF44 ZNF528 ZNF680 ZNF708 ZNF766 ZNF805 ZNF91 ZNF93

Column: 41467_2021_24910_MOESM3_ESM.xlsx-Recurrent_cscRNA-3T_Gene_Name
Caption: The pipeline was first applied on **2**  Dataset 2
Genes (1082): A2M A2ML1 ABCA1 ABI1 ACAA2 ACACA ACAP2 ACAT1 ACAT2 ACLY ACSL3 ACSL4 ACTA1 ACTA2 ACTG1 ACTN1 ACTN4 ACTR3 ACTR3C ADAM10 ADAM9 ADAR ADM ADRM1 AEN AFG3L2 AGFG1 AHNAK AHR AKAP12 AKT1 AKT3 ALB ALCAM ALDH18A1 ALDH1A1 ALDH7A1 ALDOA ALDOB AMZ2 ANGPT2 ANK2 ANKIB1 ANKRD1 ANKRD10 ANKRD13A ANKRD36 ANO6 ANPEP ANXA1 ANXA5 ANXA6 AP1S1 AP2A1 AP2B1 AP2M1 AP3B1 APEH APLP2 APMAP APOB APOE APOH APOLD1 APP ARHGAP29 ARHGAP5 ARHGEF7 ARL6IP5 ARPC2 ARRDC3 ASCC1 ASCC3 ATP11C ATP1A1 ATP2A2 ATP2B1 ATP2B4 ATP5MC3 ATP5MJ ATP6AP2 ATRX AVIL AVL9 AXL B2M B3GALNT1 BACE2 BBS5 BCAT1 BIRC6 BIVM-ERCC5 BLTP2 BLTP3A BMPR2 BNIP2 BPTF BRD10 BRD2 BRWD3 BSG BTBD1 BZW2 C1R C1S C1orf198 C3 C6orf89 C7 CADM3 CALD1 CALM1 CALM2 CALM3 CALR CALU CAND1 CANX CAPRIN1 CARNMT1 CASD1 CAV2 CBX5 CC2D1B CCDC14 CCDC47 CCDC80 CCDC88A CCN1 CCNB1 CCND1 CCNG1 CCT3 CCT5 CCZ1 CCZ1B CD109 CD44 CD46 CD63 CD9 CDC20 CDC50A CDH11 CDH13 CDKN1A CDKN1B CDON CDRT4 CDV3 CEP350 CEP97 CERCAM CERS2 CFAP44 CFH CFL1 CHD4 CHI3L1 CHL1 CHPT1 CKM CLASP2 CLDN11 CLIC1 CLN8 CLTC CLU CMPK1 CNKSR3 CNN1 CNN2 CNN3 CNOT1 CNTNAP3 CNTNAP3B COL12A1 COL1A1 COL1A2 COL3A1 COL4A1 COL4A2 COL5A1 COL5A2 COL6A1 COL6A2 COL6A3 COL8A1 COLGALT1 COMMD3 COPB1 COPB2 COPG1 COX4I1 CP CRIM1 CRK CRMP1 CRYAB CSDE1 CSKMT CSNK1A1 CSNK1D CSPG4 CSRP1 CTBP1 CTCF CTDP1 CTNNA1 CTNNB1 CTNND1 CTSB CTSC CTSK CTSL CTSV CTSZ CUL3 CYB5R1 CYC1 CYP2C19 CYP2C8 DAB2IP DAZAP1 DCBLD2 DCHS1 DCN DCT DCTN1 DDB1 DDOST DDR2 DDX1 DDX17 DDX21 DDX3X DDX41 DDX5 DDX56 DES DHCR24 DHX40 DHX8 DHX9 DMD DMTF1 DNAJB14 DNAJC13 DNM2 DOCK7 DOCK9 DPP6 DPYSL2 DPYSL3 DRAM2 DSP DST DSTN DTX3L DUSP1 DUSP3 DVL2 DYNC1H1 DYNC1I2 DYRK1A EARS2 EBLN2 EBNA1BP2 ECD ECE1 ECPAS EDN1 EEF2 EFEMP1 EHBP1 EHD2 EHMT2 EIF2AK2 EIF2S3 EIF3A EIF3D EIF3G EIF3H EIF4A2 EIF4G1 EIF4G2 EIF4G3 EIF5 ELAC2 ELAVL1 ELOVL5 ELP1 EMC3 ENO1 ENPP2 EPAS1 EPB41 EPG5 EPRS1 ERAL1 ERBB2 ERLEC1 ERP44 ERRFI1 ESD ESYT1 ESYT2 EWSR1 EXOC6B EZR F8 FABP3 FABP4 FADS2 FAM120A FAM180A FAM91A1 FAP FAR1 FARSA FASN FASTKD4 FAT1 FBN1 FBN2 FBXO21 FBXO7 FBXW11 FCHO2 FERMT2 FGA FGB FGG FHIP2A FIP1L1 FKBP10 FKBP9 FKTN FLII FLNA FLNB FLNC FN1 FNDC3B FOXK1 FRG1 FSTL1 FTL FTO FYTTD1 FZD3 GALNT1 GAPVD1 GART GAS1 GASK1B GBA1 GDE1 GDI2 GGT5 GK GLG1 GLIPR1 GM2A GNA11 GNAI2 GNAI3 GNAS GNB1 GNG12 GNPTAB GOPC GOT1 GPAM GPBP1L1 GPI GPX8 GRAMD1A GRB10 GRHPR GRK3 GRSF1 GSN GSPT1 GSTP1 GTF2I GUCY1A2 GXYLT1 H1-4 H2AC12 H2AC15 H2AZ1 H2BC12 H2BC13 H2BC15 H3-3B H3C1 H3C12 H3C3 H3C4 H3C8 H6PD HAT1 HBA2 HBG2 HBS1L HDAC8 HDLBP HEATR1 HECTD1 HERC2 HERC4 HEXB HGF HIF1A HINT1 HK1 HLA-A HLA-B HLA-C HLA-DRA HLA-E HMCN1 HMGB2 HNRNPD HNRNPF HNRNPLL HNRNPU HNRNPUL1 HP HP1BP3 HPS3 HS3ST3B1 HSP90AB1 HSP90B1 HSPA1L HSPA4 HSPB7 HSPG2 HSPH1 HTRA1 HTT HUWE1 HYOU1 IAH1 IARS1 ID1 IDH3B IFI6 IFNGR1 IFNGR2 IFRD1 IFRD2 IGF2 IGF2R IGFBP3 IGFBP5 IGFBP7 IL13RA1 IL6ST ILF3 ING4 INMT INPPL1 INSR INTS1 INTS10 IPO13 IQGAP1 IRS1 ITGA11 ITGA3 ITGA5 ITGA6 ITGAV ITGB1 ITGB5 ITPR1 JAK1 JMJD1C JOSD1 JUNB KALRN KANSL1 KARS1 KCTD3 KCTD7 KDELR2 KDM3B KHDRBS1 KIDINS220 KIF2A KIF5B KPNB1 KRT13 KRT4 KRT5 KRT6A KRT7 LAMA2 LAMA4 LAMA5 LAMB1 LAMB2 LAMB3 LAMC1 LAMC2 LAMP2 LAPTM4A LAPTM5 LARS1 LASP1 LBH LBR LCP1 LDB1 LDHB LDLR LGALS3BP LIMA1 LIMS1 LIN52 LMAN2 LMCD1 LMNA LPIN2 LPP LRIG3 LRP1 LRP10 LRRC42 LRWD1 LTBP1 LTBP2 LUM LYRM1 M6PR MACF1 MAGED1 MAN1A1 MANEA MANF MAP1B MAP4K3 MAP4K4 MAP7D1 MAPRE1 MARCKS MATR3 MAZ MBNL2 MCAM MCL1 MDM2 MED13 MED8 MESD MET METAP2 MFAP4 MFGE8 MGP MIB1 MICAL2 MICAL3 MID1IP1 MIGA1 MIPEP MLEC MMP1 MMP14 MMP19 MMP2 MMRN1 MNAT1 MOB3C MOXD1 MPG MPST MRC2 MRPL16 MRPL53 MRPS34 MSMO1 MSN MT-CO1 MT-CO2 MT-CO3 MT-CYB MT-ND1 MT-ND4L MT-ND5 MTA3 MTDH MTPN MVP MXRA8 MYH11 MYH3 MYH7 MYH9 MYL1 MYL12B MYLK MYO1B MYO5A MYOF MYOM1 MYOZ2 MZT2B NACA NBEAL1 NCAPD3 NCAPG2 NCKAP1 NDUFS5 NEB NECTIN2 NEDD4 NES NF2 NFE2L2 NHSL1 NIBAN2 NID2 NLN NMT2 NNMT NNT NOL6 NOL9 NOTCH2 NOX4 NPC2 NPEPPS NRBP1 NRP1 NSD1 NSD3 NTHL1 NUCKS1 NUMA1 NUP153 NUP155 NUP58 NUSAP1 OAZ1 OGA OGDH ORM1 OSTM1 OXCT1 P4HB PAFAH1B2 PALLD PALM2AKAP2 PAM PARD3 PARP4 PBX1 PCGF3 PCLAF PCM1 PDCD6 PDCD6IP PDGFC PDGFRB PDIA4 PDIA6 PDK4 PDLIM3 PDS5A PEA15 PEDS1 PELI1 PERP PEX19 PFKL PFN2 PGK1 PGM3 PGM5 PHB2 PHC2 PHF20L1 PHF3 PICALM PIEZO1 PIK3C2A PIK3IP1 PIK3R4 PJA2 PKIA PKIG PKM PKN2 PKP4 PLD3 PLEC PLEKHB2 PLK2 PLOD2 PLP1 PLPP3 PLRG1 PLS3 PLSCR4 PLXNA1 PLXNB2 PMEL PMS2 PNP POLR1A POLR1B POLR1F POLR2J3 POR POSTN PPIB PPIF PPM1G PPME1 PPP1CA PPP1CB PPP1R8 PPP4C PPP6R1 PPP6R3 PRDX1 PRDX6 PREX2 PRKAR1A PRKD3 PRORP PRPF18 PRPF40A PRPF6 PRPF8 PRPS2 PRRC2A PRRC2C PSAP PSMA1 PSMA4 PSMA7 PSMB1 PSMC4 PSMC5 PSMD6 PSPC1 PTBP1 PTK7 PTP4A1 PTPA PTPN2 PTPRF PTPRK PTPRQ PTPRS PTX3 PUM1 PXDN PXYLP1 QSOX1 QTRT1 RAB10 RAB14 RACK1 RAD23A RAD23B RAI14 RALGAPB RANBP2 RAPGEF5 RARRES2 RASSF2 RBBP8 RBFOX2 RBM15B RBM27 RBM6 RC3H1 RC3H2 RCN3 RDH11 REEP5 RELN RERE REST RETREG3 RGPD6 RHCG RHOA RHOBTB3 RHOC RHOQ RIC8A RIF1 RNF13 RNF181 RNF213 RNF216 RNF38 RNH1 RPL11 RPLP0 RPN1 RPP30 RPS11 RPS4Y1 RPS9 RRM1 RTN4 RXRB S100A10 S100A14 S100A2 S100A6 S100A9 SAMHD1 SAR1A SAR1B SAT1 SBF1 SCAP SCARB2 SCD SCRN1 SCYL1 SEC23A SEC23B SEC31A SEC61A1 SECISBP2L SEL1L SEMA3C SEPHS2 SERINC1 SERINC3 SERPINA1 SERPINB1 SERPINB6 SERPINE1 SERPINE2 SERPINH1 SETD2 SETD3 SETD5 SF3B1 SF3B2 SF3B3 SF3B5 SGPP1 SH3GLB1 SH3PXD2A SHC1 SIL1 SIN3A SKAP2 SKIC2 SLBP SLC16A1 SLC1A3 SLC1A4 SLC1A5 SLC25A3 SLC26A6 SLC27A4 SLC38A1 SLC38A2 SLC38A5 SLC39A6 SLC44A1 SLC4A4 SLC4A7 SLC71A1 SLC71A2 SLC75A1 SLC7A11 SLFN11 SLFN12L SLFN13 SLFN5 SLIRP SLU7 SMARCA5 SMC3 SMC4 SMTNL2 SND1 SNTB1 SNX9 SOCS4 SPARC SPART SPG7 SPHK1 SPRR3 SPTAN1 SPTBN1 SPTLC1 SPTSSA SQLE SQSTM1 SREBF1 SREBF2 SRGAP2 SRGAP2B SRGAP2C SRI SRP68 SRP72 SRSF1 SRSF11 SRSF3 SRSF4 SRSF5 SS18 STAG2 STAT5B STK17A STK17B STMN2 STMN3 STRN4 STT3A SULF1 SUPT5H SURF4 SVEP1 SVIL SWAP70 SYNJ2BP TADA3 TAF1D TAGLN TAPBP TARBP2 TARS1 TBC1D3 TBC1D5 TBKBP1 TCF12 TCF20 TEAD1 TF TG TGFA TGFBI TGFBR1 TGFBR2 TGM2 THBS1 THBS2 THOC2 TIA1 TIMM22 TIMM23B TINAGL1 TJP1 TLE1 TLE5 TLK2 TLN1 TLR9 TM4SF1 TM9SF3 TMBIM1 TMBIM6 TMED7 TMEM132A TMEM43 TMEM87A TMSB10 TMX3 TNC TNFRSF10D TNFRSF1A TNIP1 TNPO1 TNS1 TOP2A TOR1AIP2 TOR1B TP53BP1 TP53RK TPM1 TPM2 TPR TPT1 TRAM1 TRAM2 TRAP1 TRIM24 TRIM28 TRIM5 TRIO TRIP12 TRPC4AP TSC2 TSPO TTC1 TTN TUBB TUBB3 TUT4 TXNDC5 TYRP1 TYW1 TYW1B UBB UBC UBE2E1 UBE2Q2 UBE3C UBE4A UBQLN1 UBXN7 UGP2 ULBP1 UNC45A UPF2 UQCRC2 URI1 USP13 USP22 USP6 USP9X UST VCAM1 VCAN VCP VIM VPS13B VPS13C VPS35 VPS4B VWF WASHC4 WBP2 WDFY1 WDR1 WDR48 WDR82 WNK1 XPNPEP1 XPO1 XPOT YARS1 YIF1A YME1L1 YWHAQ ZBTB11 ZBTB43 ZC3H11A ZEB1 ZFR ZKSCAN4 ZMYM2 ZMYM5 ZNF100 ZNF12 ZNF136 ZNF207 ZNF254 ZNF273 ZNF286A ZNF302 ZNF33A ZNF347 ZNF354B ZNF395 ZNF550 ZNF622 ZNF626 ZNF726 ZNF738 ZNF81 ZNF85 ZNFX1 ZP3 ZPR1
